Paper: PMC4721602
Source: Rummagene, which extracts columns of genes from supplementary tables. Genes are given as human symbols even where the study used another organism, and not in the table's order.

Column: v1.xml-Table_5-NearestGene
Genes (9): TNFSF10, SHH, NRP2, MUC13, F8, IGF1R, SEMA4B, GHSR, GPC6
